Gene lists read by software from the paper's tables and supplementary files (Rummagene). Names were converted to human gene symbols, whatever the organism studied; row order is not kept.

Genes (5): IFNG IL17A IL18 IL22 IL4
Column: ppat.1011490.s007.xlsx-Figure_8A-Unnamed_1; ppat.1011490.s007.xlsx-Figure_8B-Unnamed_1
Caption: Source data for figures.(XLSX)  Click here for additional data file

Paper: PMC10337943
